Gene lists read by software from the paper's tables and supplementary files (Rummagene). Names were converted to human gene symbols, whatever the organism studied; row order is not kept.

Genes (5): COX5A PDGFB SERPINE2 NR3C2 TCEA1
Column: 12957_2025_Article_3765.nxml-Table_1-Parameters

Paper: PMC12034129
